Gene lists read by software from the paper's tables and supplementary files (Rummagene). Names were converted to human gene symbols, whatever the organism studied; row order is not kept.

Genes (292): PMS1, PPM1D, RHOH, TSHR, DTX1, AMER1, FGF23, POLD1, CDKN2C, PIK3R1, MED12, LRP1B, TSC1, CNTNAP1, CDKN2A, NTHL1, ABL2, GALNT12, GRM3, MAF, FGFR2, EXT1, RAD50, PAX5, FLT4, TNFAIP3, MET, STAG2, GATA3, CYP2D6, MPL, PRKDC, ATP1A1, NOTCH4, ERBB2, CTNNA1, FLT3, PRKAR1A, MTOR, DICER1, LRP4, SLC16A1, FOXO3, GABRA6, NFE2L2, ZFHX3, RECQL4, ABCC11, NFE2L3, MAX, FANCL, MAPK1, ING1, NOTCH3, SMARCE1, BRD4, FANCM, FOXP1, H3C8, IGF1R, MAP3K1, RYR1, ROBO2, ASXL1, SMAD2, FUBP1, AURKA, FANCC, APC, RAF1, ARID2, RB1, MLH1, TP73, EPOR, PTPN11, NOTCH1, ASMTL, EPHB1, PAX7, IRS2, MSH3, PCSK6, STAT1, FGFR1, CRLF2, AKT2, FANCA, POT1, ABCC1, ARID1B, CUL3, ERCC4, KMT2C, BRCA1, RASA1, TRIM24, ATM, MNDA, KIT, AXIN1, CHEK2, YAP1, FGFR3, SH3PXD2A, ABRAXAS1, KDM6A, SLX4, POM121, RET, CDK8, ELF3, ANKRD30B, DDR2, BRIP1, MYC, TP63, CASP8, EPHB2, RINT1, ERBB3, KNSTRN, DOT1L, IDH1, FLCN, KEAP1, WT1, FANCF, CIC, TBX3, H3C11, CDK4, GNAQ, ROBO3, DDR1, CNOT4, FCRL4, MSH6, RNF43, PRDM1, ARID4B, CSF1R, SETD2, EPHA3, TERT, BCOR, PIK3CA, SOCS1, SDHA, SMO, EGFR, SMARCA4, CDK13, FAT2, RNASEL, FANCD2, ALK, NR1I2, KDM5A, ROS1, H1-2, ROCK1, EPAS1, SERPINB4, MUC5B, NF1, RAD54L, RAD51D, EPHA5, BRAF, EPHB6, WRN, CDK12, EIF4A2, SRC, CADM2, BRCA2, POLE, CTNNA2, BAP1, GNAS, KRAS, MST1R, PTEN, BCL6, SNTG1, FLNC, SOX9, CTNNB1, NAV3, SOX10, FBXW7, ERCC5, SMARCB1, RICTOR, ARID1A, FLT1, RBM10, H3C2, PTPRD, BRD3, ACIN1, OR4A15, FGF4, GNA11, NBN, PPP2R1A, H3C10, PIK3R2, CREBBP, MLH3, TMEM132D, BRD2, H2BC11, JAK2, ATR, HMCN1, GRIN2A, PDGFRA, BMPR1A, PCK1, SMAD4, KMT2A, DNAH6, ARHGAP29, MSH2, CEBPA, TCF7L2, ITGB3, FAT1, MRE11, TLL2, CHFR, ERBB4, MEF2B, IKZF1, PTCH2, NF2, TGFBR2, PRKN, NTRK3, CDC73, NRAS, JAK3, AURKB, INPP4B, NTRK2, NRXN1, ZMAT3, SPOP, NCOR1, HCLS1, CBL, ETV1, PDGFRB, TET2, TP53, MAP2K4, SLC22A16, AXL, ARHGAP35, GAB2, HGF, IL7R, PBRM1, AR, PDK1, COL2A1, NOTCH2, ATRX, FANCE, MEN1, AKT1, PIK3CG, H2AC6, NDUFA13, TSC2, NFKBIA, SOS1, NSD1, KDR, RECQL, PMS2, PTCH1, PALB2, FAM135B, ABCB1, SIN3A, EZH2, PTPRT, EP300, SF3B1
Column: mmc2.xlsx-SNV-Gene_Symbol
Caption: Table S2. The processed data

Genes (103): FGF3, BRD4, JAK2, EMSY, TNFAIP3, KEAP1, CDKN2B, ERCC4, MEF2B, TNFRSF14, ASXL1, CEBPA, ATR, FGF19, EGFR, SMAD2, BAP1, RARA, TOP1, MCL1, JUN, RINT1, PIK3CA, GRM3, DICER1, AR, IRS2, STAT3, NBN, FGFR3, FGF4, NF2, CCND2, EPCAM, RECQL, NFKBIA, CDK12, KRAS, FANCG, ARID1B, PRDM1, BRAF, NOTCH3, PIK3CG, TMEM127, CCND1, CD274, PDCD1LG2, PMS2, KDR, MDM2, EXT2, EXT1, B2M, RICTOR, MYCL, SOCS1, EPHA3, EPHB1, ARAF, EPHA5, IFNG, SOX2, CBL, FGFR1, MAF, EPHB6, GNAS, BCL2L1, RAD52, MYC, FOXL2, PDGFRA, TOP2A, HGF, ARID2, CDKN2A, CCNE1, HOXB13, MDM4, FOXA1, NKX2-1, RUNX1, IGF1R, CDKN1B, MSH6, RBM10, PIK3CB, EIF1AX, AURKA, CTNNA1, MRE11, RECQL4, ZMAT3, KDM5A, SDHA, IFNGR1, PTPRD, AKT1, CRKL, MYCN, IKZF1, CDK6
Column: mmc2.xlsx-CNV-Gene
Caption: Table S2. The processed data

Genes (25): SPARC, FBXO11, PIK3R2, ROCK1, KRT17, KPNA1, KMT2A, JAK2, FAT2, PSMB5, FANCA, IRS1, FANCM, CA8, AXIN1, VPS9D1, HES5, PTPRD, POU5F1B, CHFR, GRM3, ADAMTSL5, RINT1, CDH8, MTAP
Column: mmc2.xlsx-Fusion-Gene1
Caption: Table S2. The processed data

Genes (24): MSH6, MYC, SF3B1, MPV17L2, PPP2R1A, ZNF276, CCDC170, POLE, SGPP2, FANCA, TNFRSF14, EGFR, FGFR1, MB21D2, RARA, TOX, MIS18BP1, SLC7A8, FAT2, PTPRD, KMT2A, BRAF, RAB11FIP3, SPARC
Column: mmc2.xlsx-Fusion-Gene2
Caption: Table S2. The processed data

Paper: PMC9059084
